Gene lists read by software from the paper's tables and supplementary files (Rummagene). Names were converted to human gene symbols, whatever the organism studied; row order is not kept.

Genes (95): ADAP1 ADCY5 ADGRB1 AGFG2 ARHGEF3 ARID3A ATP1B2 ATP9B B3GALT4 CBFA2T3 CD300LB CHRM4 CLPTM1L CLTC COL23A1 COTL1 CYTH3 DIP2C DUS1L DUSP2 EHD1 EML2 EPPK1 FAM107B FBRS FBXL14 FGF22 FNDC1 FOXK2 GATAD1 GPR20 GPR55 GZF1 HCN2 HDAC4 HLA-DRA HOXB7 HSD17B8 IKBKE IKZF1 KATNAL2 KCNN4 LHFPL6 LONP1 LPCAT1 LSP1 MAP1LC3B2 MDC1 MED16 MKRN2 MTA3 MUCL3 NAV2 NDUFB10 NR2C2 OAZ1 OXR1 PCBD2 PIK3CD PRAG1 PSORS1C1 PTPRCAP PXDN RAB11FIP4 RAB26 RGS21 RHPN1 RPS6KB2 SASH1 SBF1 SCN4A SERPINB9 SFT2D3 SGTA SHC2 SLC15A4 SLC43A2 SORL1 SSRP1 STK11 STK32B STX6 TENT4A TNF TNFRSF10A TNK2 TP73 USP7 VANGL1 WNT5A XCL1 ZC3H7A ZFR2 ZMIZ1 ZNF581
Column: ncomms8335-s2.xls-CVID_Hypermethylated-Unnamed_2; ncomms8335-s2.xls-CVID_Hypermethylated-Unnamed_15
Caption: Supplementary Data 1CpG sites differentially methylated between the CVID and healthy sibling of a monozygotic twin pair. Columns include β values for the three independent replicates (R1, R2, R3) of the CVID sibling (D, E and F) and healthy/control sibling (G, H, I), as well as the average β values (J, K). The difference b value between CVID and Healthy/control is also presented (L). The rest of columns include: CpG id code (M), chromosome (N), genome coordinates (O), UCSC_RefGene_Name (P), position of the CpG within the gene (Q), location pf the CpG island, where applicable (R), and relation to UCSC CpG Island (S). Hypermethylated genes are in sheet 1 and hypomethylated genes in sheet 2

Genes (7): BCL2L1 KCNC4 KCNN4 PIK3CD RPS6KB2 TCF3 TNFRSF13B
Column: ncomms8335.nxml--Gene
Caption: naive cells, 49% in unswitched memory cells and only 13% in switched memory cells (**Table 2**)  DNA methylation levels in selected genes for CVID and healthy cohorts in naive, unswitched and switched memory B cellsBCL2L1ControlCVIDTCF3PIK3CDRPS6KB2KCNN4KCNC4CORO1B/PTPRCAP

Paper: PMC4557293
